Gene lists read by software from the paper's tables and supplementary files (Rummagene). Names were converted to human gene symbols, whatever the organism studied; row order is not kept.

Genes (64): AKT2, BAHCC1, BRF1, C6orf62, CAPZB, CDT1, CLYBL, CNR2, COL23A1, COL9A3, COX4I2, CTRC, EBF4, EFCC1, FGF20, FIGNL2, HAL, HDAC4, HLA-DOA, HLX, HOXA4, HOXA5, HOXA7, HOXC4, IL17C, INPP5E, INTS13, KSR1, LAMA1, MAP3K6, MBOAT2, METAP2, MOGAT3, MXRA8, MYO1F, P4HB, PARP4, PLD4, PTDSS2, RAB11FIP3, RAI1, RASAL1, RIPOR2, RPS6, SECTM1, SEMA6B, SLC17A5, SLC33A1, SLC7A5, SLITRK5, SLMAP, TCP10L, TFAP2E, TMEM115, TNFAIP2, TNR, TOX, UPF1, VAC14, VOPP1, ZBTB45, ZBTB46, ZMIZ1, ZNF787
Column: mmc2.xlsx-TS9_KMT2DDNAmsig-Unnamed_10
Caption: S1 and S2. Phenotypic information on individuals with CHD7LOF and KMT2DLOF is provided in **Tables S3**  Document S2. Tables S3, S4, S6–S13

Genes (18): ADO, CNR2, ESR1, HAL, HDAC4, HLA-DOA, HOXC4, IL17C, LAMA1, MYO1F, RIPOR2, RRP12, SEMA6B, SLC1A4, SLC33A1, SLC7A5, SLITRK5, TNFAIP2
Column: mmc2.xlsx-TS11_KMT2DDMR-Unnamed_6
Caption: S1 and S2. Phenotypic information on individuals with CHD7LOF and KMT2DLOF is provided in **Tables S3**  Document S2. Tables S3, S4, S6–S13

Paper: PMC5420353
